Paper: PMC13752396
Source: Rummagene, which extracts columns of genes from supplementary tables. Genes are given as human symbols even where the study used another organism, and not in the table's order.

Column: FSN3-14-e72414-s001.docx-0-FOLR2
Genes (5): GAPDH, IL18, MMP8, MMP9, NLRP3

Column: FSN3-14-e72414-s001.docx-1-gene
Genes (6): FOLR2, GSDMD, IL18, MMP8, MMP9, NLRP3
